Gene lists read by software from the paper's tables and supplementary files (Rummagene). Names were converted to human gene symbols, whatever the organism studied; row order is not kept.

Genes (84): STEAP4, USP9Y, CLEC2L, BCL11B, NIN, ABCF3, TTYH1, UHMK1, ALDH2, SLITRK4, EIF2B2, REC8, CRMP1, TMEM163, SH3GL3, YARS2, B3GALNT1, PHF20L1, EIF3M, GUK1, IFITM1, ZNF432, NAV2, GNG7, LOXL2, PLA2G6, SYCP3, MPI, RCOR3, UBE2N, NECAP1, FAM241A, MOB3B, STAT2, KLF9, ZFP82, OPN3, AXL, CLUL1, IQUB, TMEM255A, HCN4, KHDRBS3, PCDH19, PRTN3, SLC16A12, RPRD1A, TMEFF1, NAGA, METAP2, REEP1, AP5S1, NSMCE3, ENOX1, TPCN2, C1QTNF9, SPOP, ERN1, TMED10, DPF2, SPANXA1, HCRTR1, CHST15, GPCPD1, GKAP1, ROPN1B, NSUN5, CEP78, SNX8, ART5, SHC4, HMGN4, LETM1, GANAB, TMEM92, GATA5, MAVS, ADCY9, ALMS1, CBX2, RAB6B, ACVR1C, SH3BP5, CKB
Column: pone.0202927.s008.docx-0-Promoter_s
Caption: results showed 63 divergent and 58 non-divergent genes with INR-BRE promoters (Tables 2 and S1–**S4**)  Divergent transcription in randomly selected human gene promoters.(DOCX)  Click here for additional data file

Genes (66): COPB2, PHC3, OAS3, GABRQ, RTTN, SPATA7, LTBP1, TIFA, SNCAIP, ID1, CT45A2, CEACAM7, APOL3, CAPN2, ASNSD1, GSDME, MAP6, SHQ1, SLC2A14, ZNF704, ACOT11, ACOT2, ERBB3, SNAPC5, MEI1, NONO, HECTD1, CD274, PRAMEF4, REXO4, ACCS, GALT, NAA25, HMGN1, TSG101, KIF3B, NOAZFP, SNX19, RPF1, EPB41L4B, NFKB2, ALG10B, NRXN3, TXNRD1, CFAP46, KCNN3, ARMC9, CCDC33, SFXN4, NAPB, LAMB1, CLCN1, RAE1, DYRK2, CYP24A1, RAB3D, RBM42, GHSR, VSTM4, TAF1, CHIC2, SPAST, GSE1, SIVA1, WNT4, CDKN1A
Column: pone.0202927.s006.docx-0-Promoter_s
Caption: Divergent transcription in human promoters containing INR but not BRE elements.(DOCX)  Click here for additional data file

Genes (76): TOX3, COMP, YWHAQ, PRXL2A, GLRX3, CCT2, RSPO4, TMEM130, IGSF21, ISY1, LHX9, COL2A1, FHL3, FUNDC2, ZNF592, PHF19, ASAP1, TBL1Y, UBE3A, YPEL2, VSTM4, JHY, CALM1, ANKK1, PLD1, MEMO1, SLC6A11, IGFBP2, BAIAP2L1, OLFM2, MTMR1, GTPBP8, ABCC3, EEIG1, HOXA5, KAT2B, TMEM145, HS3ST3A1, PCGF3, RDX, BICDL1, LOXL4, DTX1, TLE2, MAML3, FSTL3, AKIRIN1, ACOT4, SUV39H2, ABCA3, NFATC2, TTYH1, FERMT2, HERC1, NOS1, ACVR2A, SH3RF1, LIN7A, CHD6, FOXN3, RASEF, NUAK2, THNSL2, CXorf38, ZNRF2, RFX4, ETV5, MRPL23, ZNF7, ATXN10, ST6GALNAC6, GATD3, ATOH8, DMRT3, ARHGEF12, MTCH2
Column: pone.0202927.s007.docx-0-Promoter_s
Caption: Divergent transcription in human promoters containing BRE but not INR elements.(DOCX)  Click here for additional data file

Paper: PMC6107252
